Paper: PMC8241827
Gene lists read by software from the paper's tables and supplementary files (Rummagene). Names were converted to human gene symbols, whatever the organism studied; row order is not kept.

Column: 41598_2021_92855_MOESM2_ESM.doc-1-SCA_type
Caption: Forty-nine patients with AD SCA were enrolled (Table 1 and Supplementary Table **S1**)  Supplementary Tables
Genes (5): ATXN1, ATXN3, ATXN7, CACNA1A, TBP
